Paper: PMC11016892
Gene lists read by software from the paper's tables and supplementary files (Rummagene). Names were converted to human gene symbols, whatever the organism studied; row order is not kept.

Column: 1655.nxml-Table_1-Gene
Genes (22): FCGR2A, CD163, IL19, C1R, STAT2, CXCL11, C1S, DNAJC14, IL32, PIN1, MAPK11, ETS1, CREB5, CXCL10, MAPK8, FADD, IFI27, ITGB3, CLEC4C, CCL22, IL15RA, PRKCD

Column: ccr-23-0251_supplementary_table_6_suppst6.pdf-0-Gene
Genes (10): CD163, FADD, FCGR2A, BLNK, SYT17, EDC3, IRF1, F12, MAPK11, ZNF346
